Paper: PMC6111011
Source: Rummagene, which extracts columns of genes from supplementary tables. Genes are given as human symbols even where the study used another organism, and not in the table's order.

Column: mmc3.docx-2-Protein_target
Caption: Supplementary material 2
Genes (6): BCL2 CDK4 CDK6 MCL1 MYC MYCN
